Paper: PMC10250199
Gene lists read by software from the paper's tables and supplementary files (Rummagene). Names were converted to human gene symbols, whatever the organism studied; row order is not kept.

Column: 41559_2023_2056_MOESM4_ESM.xlsx-Supp_Table_5-Unnamed_23
Caption: μl reaction containing 1 μl of extracted eDNA template. The samples were quantified with LILRB**2**  Supplementary Tables 1–7
Genes (21): ALK ALPK1 B4GALNT2 CAMK1D CDADC1 GALNT18 LYG2 MYO3A NRG3 OXR1 PDGFD SEC63 SLC12A8 SLCO1C1 TMEM63C TULP4 UGGT1 WDSUB1 WIPF1 WNT7B ZCCHC24

Column: 41559_2023_2056_MOESM4_ESM.xlsx-Supp_Table_5-Unnamed_24
Caption: μl reaction containing 1 μl of extracted eDNA template. The samples were quantified with LILRB**2**  Supplementary Tables 1–7
Genes (38): ACO1 AMY1B ASTN2 C1orf174 CCNC CDH2 CMTM7 CNTN6 DYNLRB2 EGLN3 GOLGA8M GSX1 HIVEP1 IGFBP7 IRX1 JMJD1C KLRC1 LIN28B MAK16 MBL2 MECR MEIS2 MELTF MGMT NXT1 PDZD8 PRKAA2 RAB8B SIGLEC15 SPIDR STAC TICAM2 TMEM132C TOB1 TSLIG3A TSPAN2 TTK WWP1
